Paper: PMC9547686
Source: Rummagene, which extracts columns of genes from supplementary tables. Genes are given as human symbols even where the study used another organism, and not in the table's order.

Column: ECAM2022-3056802.nxml--Target
Caption: and a 2X SYBR green qPCR master mix (B21023, Bimake, USA), qRT-PCR was conducted. **Table 1**  Real-time polymerase chain reaction primersCHRM1CHRM2CHRNA3CHRNB3CHRNA2CHRNA4CHRNA7CHRNEAKT1ERK2 (mapk1)P38 (mapk14)SLC18A3ESR1CHRNB4GAPDH
Genes (13): ESR1, CHRNA2, CHRM2, CHRNE, CHRNA4, CHRNB4, SLC18A3, CHRM1, CHRNA7, CHRNB3, CHRNA3, GAPDH, AKT1
